Paper: PMC5335570
Source: Rummagene, which extracts columns of genes from supplementary tables. Genes are given as human symbols even where the study used another organism, and not in the table's order.

Column: srep43598-s6.xls-RPKM_0_5_and_FDR_0_1_300_bp-gene
Caption: Supplemental Table 5
Genes (118): LMNB1, KNSTRN, TIPE1, SAP130, ETS1, ARHGAP11A, ITPRIP, AURKB, TERT, SLC9A1, ERCC6L, RBM15B, GNA13, MUL1, CENPO, CDKN1A, STOM, USP1, SPATA18, ARHGAP19, GPATCH8, CRK, MDM2, IRS1, ARHGAP35, IP6K1, LRRC8A, METRNL, MKI67, PTP4A1, PLK1, HMGB2, CRKL, ABL1, FOSL1, NUP62, IRF2BPL, NCAPG, LRFN4, CCDC85C, RRM2B, MFHAS1, UBALD2, CDCA8, TNFRSF12A, VASN, PHLPP1, CDC42EP3, PRDX6, FDXR, EGLN2, FANCC, CCNG1, G0S2, TRIM59, KIF24, VPS18, SACK1D, DIDO1, CDC42EP4, SMAD3, EEIG2, CDCA2, APOBEC3C, WBP1L, H1-2, AURKA, GALNT5, GPC1, GJC1, CKAP2L, MSH6, TP53INP1, TNRC6C, TNFRSF10D, ZBTB38, FZD7, MIMS2, IRF2BP1, CCNA2, SUV39H1, FOXF2, CDCA4, HS3ST3A1, KIF2C, JADE2, UHRF1, SRF, CDC42EP1, MTCL2, RAB35, ZMAT3, TMEM51, KIFC1, CCNB1, ATXN1L, NYNRIN, KLF16, CKAP2, ZCCHC14, KLHL15, FOXD1, SGO2, TRIM22, TIGAR, CEP97, FOXP1, FOSL2, RAI1, PSRC1, ARF6, TLNRD1, CENPB, HNRNPF, ANKRD11, FAM167A, BAHCC1, NR3C1

Column: srep43598-s3.xls-RPKM_0_5_FDR_0_1_300_bp-Gene
Caption: Supplemental Table 2
Genes (42): BTG2, USP22, RRM2B, XPC, EGFR, BBC3, AEN, TP53INP1, ATF3, ASCC3, ITGA2, FAS, C1orf198, MDM2, CSMD3, NTPCR, CHIC1, CDKN1A, RBMXL1, FBXO22, TIGAR, ASXL1, CCDC148, FDXR, TRIM22, KYAT3, GNE, ZMAT3, DDB2, CYFIP2, OSBPL3, ACER2, DRAM1, ALAS1, PPM1D, MAST4, MCC, TNFRSF10B, BCL2L1, INKA2, EDA2R, SESN2

Column: srep43598-s3.xls-DAVID_TFBT_UP_1_5-Term
Caption: Supplemental Table 2
Genes (8): FOXO3, TBP, TCF3, FOXF2, TP53, NFE2L1, HSF1, JUN

Column: srep43598-s3.xls-DAVID_TFBT_DOWN_1_5-Term
Caption: Supplemental Table 2
Genes (19): SP1, REST, MZF1, SPZ1, XBP1, PAX3, HMX1, RREB1, AHR, ZBTB6, REPIN1, ARNT, EGR4, EGR3, GATA2, ZIC3, PATZ1, PAX5, TCF3

Column: srep43598-s4.xls-RPKM_0_5_FDR_0_1_gene_bp_300-name
Caption: Supplemental Table 3
Genes (41): CENPF, MKI67, SESN1, TRIM22, TNFRSF11B, BBC3, SPATA18, TNFRSF10B, ALDOA, MDM2, GDF15, PSTPIP2, KITLG, TIGAR, IL1A, SLC5A3, PRSS35, EEF2, RCAN1, TP53INP1, CPEB2, HFM1, CERS6, PAPPA, STOM, MCC, EDA2R, IL1B, BTG2, FLNA, FAS, HSPA4L, APLP2, FDXR, CDKN1A, TOP2A, ACER2, IFIT3, PDE11A, ABCA1, GAPDH

Column: srep43598-s2.xls-RPKM_0_5_and_FDR_0_1_300_bp-name
Caption: Supplemental Table 1
Genes (264): CEP250, JUNB, MDM2, GDF15, RRS1, ZMAT3, PCNA, TBC1D22B, SESN1, RPS19, MYL12A, PLK3, SUSD6, MFHAS1, SCRIB, TAP1, SLC30A1, DGKA, LRPAP1, TYMS, RAP1GAP2, CSPG4, ISCU, FOS, EPHA2, PHLDB3, THSD1, TKT, H2BC21, RPS27L, FRMD8, SH2B3, EPS8L2, DYRK3, TMBIM1, CRISPLD2, BTG2, CD109, FAS, PGPEP1, TRIM22, TSPAN9, NCS1, TM4SF1, SERPINE2, CDS2, NOPCHAP1, AGRN, DCP1B, PGBD2, WDR43, ESYT1, BAX, EI24, DUSP6, FADS3, FHL1, IKBIP, TNFRSF10D, TNFRSF10B, HSP90B1, CCNG1, TCP11L1, XBP1, DLX2, GPC1, MKNK2, MTHFD1L, INPP1, ITPKC, RCC2, NRG1, FBXO22, MTURN, SYNJ2, ANKRD33B, TANC1, ANGPTL2, SESN2, TRAF4, IGFBP5, PPM1D, REV3L, VAMP4, ANKRA2, TSKU, SSTR1, EGR1, NOTCH1, FST, ERF, GSE1, NXN, TRIM35, POU2F2, NR4A2, RDH10, IRF2BP2, TBC1D2, LOX, AMZ1, ANXA4, BMP1, TRIAP1, FGD6, GABARAPL1, SLC7A5, VOPP1, MAPKBP1, ASAP3, FGF2, CTSC, HIVEP2, NAB2, CDKN1A, CTDSPL, LIG1, ARHGAP22, MOB3A, CITED2, RCBTB1, VPS37B, BAIAP2L1, MACROH2A1, KLF2, DDB2, PML, ZNF664, UNC5B, PAPPA, DRAM1, CSNK1G2, RGL1, ZNF337, YBX3, ST3GAL4, KDM4B, PRRX2, SRA1, CES2, MAMDC2, BHLHE40, COL7A1, FADS1, KLF6, TTL, INKA2, NTPCR, PLXNB2, PDGFA, SDC1, MANBA, RNF19B, RAP2B, AEN, PSTPIP2, TIMP3, MRPS6, CCN2, TIGAR, CMBL, TCIM, SLC9A1, PDCD1LG2, FDXR, WHRN, PDE7A, TP53I3, UCN2, KLF7, ESYT2, FBXL14, ITGA2, ZBTB7B, NDRG1, NIBAN2, TRNP1, DUSP4, XPC, MCL1, PRAG1, SERTAD2, APOBEC3C, NFATC3, ZNF79, NINJ1, POLH, KRTAP1-5, CERS5, TRIM3, RETSAT, PHLDA3, NADSYN1, EEIG1, DOT1L, TMEM97, ZFPM1, FAT1, FOSB, BCL2L1, S100A16, MYBL1, TGFB1, TNFRSF14, HSDL2, PIDD1, SLC20A1, E2F7, BTBD19, SMAD9, WEE1, EFNB1, HK2, EPAS1, TMEM68, NYNRIN, GLTP, YAP1, GSDME, SLC5A3, SPATA18, ZNF436, CXXC5, BBC3, GDNF, JPH2, CCN1, IER5, STX6, KIF1C, NFKBIZ, ACER2, DDB1, PLXNA2, NACC2, P4HA2, BLOC1S2, ITGA3, PLCD3, OSBPL3, ARID3A, CPEB2, PLCD1, AP1S1, DSG2, DUSP1, RRM2B, HMOX1, SSBP4, GSN, GADD45A, PTP4A1, FLRT2, ZNF395, MORC4, TP53INP1, LIF, PODXL, GALNT5, DEPDC7, MAP1A, MIMS2, EDA2R, STOM

Column: srep43598-s2.xls-DAVID_TFBT_UP-Term
Caption: Supplemental Table 1
Genes (26): ATF6, GATA2, BACH1, HSF1, PATZ1, HNF1A, ZIC3, NF1, ARNT, GTF3A, GATA6, EGR3, MYCN, MYOD1, TP53, RREB1, JUN, REPIN1, BACH2, STAT1, SREBF1, GATA3, HNF4A, HMX1, TCF3, NFE2

Column: srep43598-s2.xls-DAVID_TFBT_DOWN-Term
Caption: Supplemental Table 1
Genes (13): PLXNA2, SRY, STAT5B, CEBPB, FOXL1, POU3F2, JUN, FOXO4, SOAT1, FOXA2, HLF, EN1, MEF2A

Column: srep43598-s5.xls-39_UP_genes_in_common-FDXR
Caption: Supplemental Table 4
Genes (37): TP53INP1, FBXO22, NTPCR, ACER2, YBX3, FAS, STOM, REV3L, CDKN1A, TNFRSF10B, ZMAT3, ANXA4, EDA2R, OSBPL3, CCNG1, BBC3, PPM1D, ZNF337, MDM2, SUSD6, DDB2, RNF19B, PLK3, BCL2L1, ZNF79, BTG2, ANKRA2, TRIAP1, BLOC1S2, TRIM22, TIGAR, POLH, PTP4A1, DCP1B, AEN, RRM2B, PHLDA3
